Gene lists read by software from the paper's tables and supplementary files (Rummagene). Names were converted to human gene symbols, whatever the organism studied; row order is not kept.

Genes (53): ANK2 ANKS1B ARHGEF25 ARHGEF28 ASIP ATP13A5 BMP7 BMPER CCBE1 CDH13 CELF4 CSF1R CXCR5 DLX3 DLX4 DNAJC18 EDARADD ERICH5 ESR2 EVI5L FOXP2 FUZ GAPDHS ICOS KIRREL3 LMLN MCF2L MGAT5B MNT NCR2 NOSTRIN NRP2 NSMAF PKIG PLOD2 PTPRE RADIL RBM42 RUBCN SDK1 SDK2 SERPINA12 SMIM31 SNU13 SYCE1L SYNPO2 TAGLN2 TBCD TENM4 TMEM51 TTC29 VSTM2B ZNF717
Column: JOR-43-84.nxml-Table_2-Target_gene

Paper: PMC11615413
